Paper: PMC6118040
Gene lists read by software from the paper's tables and supplementary files (Rummagene). Names were converted to human gene symbols, whatever the organism studied; row order is not kept.

Column: mmc1.docx-3-Name
Caption: Supplementary material
Genes (7): NPHS2, MAPK8, HMOX1, XDH, NFE2L2, RHBDF2, GAPDH
